Paper: PMC13537967
Gene lists read by software from the paper's tables and supplementary files (Rummagene). Names were converted to human gene symbols, whatever the organism studied; row order is not kept.

Column: Table_1.DOCX-0-Cytokine
Genes (7): CXCL10, IL17A, IL7, IL18, IL6, IL15, IL22
